Paper: PMC5428971
Gene lists read by software from the paper's tables and supplementary files (Rummagene). Names were converted to human gene symbols, whatever the organism studied; row order is not kept.

Column: ijmm-39-06-1477.nxml--Gene
Caption: in Fig. 3B. After Bonferroni's correction, 12 SNPs were significantly (P<1.21×10−6) associated with SAH (**Table VII**)  The 12 SNPs significantly (P<1.21×10−6) associated with subarachnoid hemorrhage in the exome-wide association studyCDL6ANKFN1CHRDL2CTNNA3SLC4A5TEX41PYGMCOL17A1
Genes (6): ANKFN1 CHRDL2 COL17A1 CTNNA3 PYGM SLC4A5
